Paper: PMC11081376
Gene lists read by software from the paper's tables and supplementary files (Rummagene). Names were converted to human gene symbols, whatever the organism studied; row order is not kept.

Column: pone.0302684.s006.docx-2-Protein_Yellow-fever
Genes (5): LZTR1 SOS1 RAF1 KRAS PTPN11
